Paper: PMC9465441
Source: Rummagene, which extracts columns of genes from supplementary tables. Genes are given as human symbols even where the study used another organism, and not in the table's order.

Column: IJPC-28-321.nxml--Unnamed_0
Caption: a significantly strong correlation between them at a 0.01 level except Item F6 (0.616) [**Table 3**]  Internal consistency reliability and item to total correlation (n=106)F1F2F3F4F5F6F7
Genes (5): F5, ATP5PF, F2, F7, F3
